Paper: PMC12587738
Gene lists read by software from the paper's tables and supplementary files (Rummagene). Names were converted to human gene symbols, whatever the organism studied; row order is not kept.

Column: 12885_2025_Article_14827.nxml-Table_1-ID
Genes (26): GPC1, PLA2G6, IMMT, KIF1A, FLACC1, RIF1, TTLL1, METTL4, BMPR1B, TBX1, LDAH, MTERF4, MLPH, PPA2, CASP10, PDE11A, PRDM5, WDPCP, NCKAP5, TRMT61B, HAAO, CEP192, GEN1, POLI, PLEKHH2, GGCX

Column: 12885_2025_14827_MOESM1_ESM.xls-S1-S1_UTMOST
Genes (257): SPATS2L, TIMCC, PDK1, INPP5J, BOK, CAB39, RNF181, DBI, BCL2L11, STK25, SATB2, SLC35E4, MTHFD2L, NDNF, GPC1, MTA3, COX7A2L, NOTO, GREB1, KLB, H2AZ1, SETD7, CAPG, CLK1, EPGN, POLDIP3, PPA2, C18orf54, CCDC150, PKDCC, NGEF, TTLL1, GGCX, CYTH4, PNPLA3, COL4A4, EHBP1, CACNA1I, CXCL1, TBX1, SLC16A8, MAFF, NOP58, PLA2G6, RAB27B, SLC3A1, RGPD8, NPAS2, CCT4, IL2RB, PNPLA5, SNED1, TMEM17, HDLBP, SGO2, NOL10, CMKLR2, ASCC2, IL36G, ARHGEF38, ZNF407, TRMT10A, PPP1CB, RFC1, TRPM8, BMPR1B, GSTT2, RNF150, RAD51AP2, EFCAB6, RASSF6, WDPCP, DTYMK, SLC9A2, SEPTIN3, TRMT2A, CASP10, ATP6V1C2, NDC80, RFX8, SIX2, PPBP, TTL, SLAIN2, IFT54, GNLY, UGP2, SCTR, TTLL12, EFHD1, XRCC6, CWH43, UGDH, RETSAT, C1GALT1C1L, DYNC2LI1, SLC9A4, KCNS3, SUMO1, TXNRD2, MAP4K4, HOXD8, ABCG8, KIAA2012, CATSPERT, ANO7, B3GNT2, POLR1A, SMARCAD1, CCDC68, MAIP1, SEPTIN2, CLDN5, TNFAIP6, NPNT, PACSIN2, PLEKHH2, ANKRD17, COL4A3, MLPH, KIF1A, NEB, SMC6, FANCL, ACOXL, CASP8, STRADB, VPS54, SPMIP9, KCTD18, RIF1, GSTCD, PPM1B, FZD7, COPS7B, PRDM5, TMEM150A, TBC1D9, MITD1, NAA15, LGALSL, PLEKHM3, SREBF2, SOWAHB, AGXT, PDIA6, TOMM22, TRAK2, NDUFB3, DLX1, BIK, TET2, FLACC1, SPARCL1, GRHL1, NCKAP5, ODC1, LGALS2, TMEM177, SLC25A17, ITGA6, SDC1, CEP192, CBX7, PARVB, HORMAD2, ZFP36L2, TIGD2, DDIT4L, SPDYA, SCN3A, PPM1K, OTX1, RRP7A, COX18, MAP3K20, SEPTIN11, NIF3L1, GEN1, MCAT, SMAD2, MDH1, CAPN10, SEC14L2, KREMEN1, OXER1, RBX1, EGF, PF4, EREG, KLF11, MTTP, PCBP1, TAF1B, TMEM237, USP39, CXCL2, SERTAD2, C2orf69, GATA6, TCF7L1, VRK2, CRYGB, GMCL1, AIMP1, RNF185, MRPL35, PTMA, SH2D6, HAAO, RHOB, ERFE, ATG4B, SACK1F, PDCD1, NMI, GAREM2, TRMT61B, NDUFV2, OSM, MTERF4, CFLAR, RBM43, TBCK, HPGDS, METTL4, ANKRD12, LDAH, CIMIP5, CDK15, FGFR3, GALNT3, COPS8, THAP6, NTSR2, GAR1, SOX11, SHROOM3, POLR2B, MAB21L4, SERHL2, COPS9, TSPO, ABCG5, CHEK2, HYCC2, FECH, GUCY1A1, LRBA, POLI, C2orf42, PDE11A, DYNC1I2, WDR43, VAMP8, SH3RF1, IMMT

Column: 12885_2025_14827_MOESM1_ESM.xls-S1-Unnamed_3
Genes (256): SNED1, TNFAIP6, GRHL1, SEC14L2, ZFP36L2, SDC1, DLX1, TRAK2, TRMT2A, WDR43, NDUFV2, FGFR3, KCNS3, NDUFB3, TRPM8, PTMA, UGDH, RAD51AP2, GEN1, ANKRD17, NPAS2, ATG4B, POLI, H2AZ1, CAPG, RNF181, CDK15, PPA2, PPBP, DYNC1I2, SPMIP9, TET2, MTA3, C2orf69, SPDYA, RAB27B, NOP58, MDH1, TMEM17, COL4A3, SETD7, GNLY, OSM, C18orf54, BIK, TBX1, RBM43, SIX2, SLC35E4, CBX7, ABCG8, RFC1, RNF150, PPP1CB, NTSR2, EGF, CASP10, PPM1K, SPATS2L, LDAH, IL36G, CATSPERT, COX18, TTLL1, RGPD8, USP39, OXER1, SPARCL1, PDK1, LRBA, CLK1, KLB, TAF1B, VRK2, KLF11, EREG, TOMM22, TMEM177, CACNA1I, MAP4K4, BMPR1B, LGALS2, CRYGB, MITD1, B3GNT2, ATP6V1C2, VAMP8, GREB1, UGP2, SLC3A1, PDCD1, GSTCD, SLC16A8, TMEM150A, CXCL1, SACK1F, RHOB, ANKRD12, RNF185, WDPCP, MRPL35, ZNF407, POLDIP3, GMCL1, SREBF2, HAAO, IFT54, GAREM2, HPGDS, ERFE, PRDM5, CCT4, ACOXL, SMARCAD1, SOX11, SLC25A17, CLDN5, GPC1, KCTD18, PARVB, METTL4, TMEM237, SCN3A, CEP192, SOWAHB, FLACC1, NCKAP5, ITGA6, TCF7L1, GATA6, KIF1A, THAP6, RASSF6, COPS7B, C2orf42, NIF3L1, SMC6, NAA15, FECH, PNPLA3, SLC9A4, GGCX, MTTP, DYNC2LI1, EFCAB6, STRADB, OTX1, TIMCC, MAP3K20, TBCK, EHBP1, CYTH4, MTERF4, SERHL2, HOXD8, RBX1, FANCL, NEB, SERTAD2, NMI, MAFF, COPS9, STK25, GUCY1A1, SMAD2, PKDCC, PLA2G6, CWH43, XRCC6, ANO7, NDC80, PF4, BCL2L11, DDIT4L, TRMT10A, TRMT61B, HORMAD2, NDNF, MAB21L4, CAPN10, NOTO, DBI, KIAA2012, MTHFD2L, INPP5J, CMKLR2, MCAT, RRP7A, NPNT, PLEKHH2, AGXT, POLR2B, COPS8, NOL10, EFHD1, SH2D6, IL2RB, GAR1, BOK, SUMO1, DTYMK, ARHGEF38, SEPTIN3, NGEF, GSTT2, TTLL12, HDLBP, CCDC150, TIGD2, SH3RF1, CHEK2, PDIA6, VPS54, SLAIN2, POLR1A, PCBP1, PPM1B, CASP8, CIMIP5, CXCL2, ABCG5, PDE11A, CAB39, SATB2, SGO2, PACSIN2, RIF1, FZD7, TSPO, GALNT3, KREMEN1, RFX8, SLC9A2, TXNRD2, ODC1, CCDC68, TTL, LGALSL, COL4A4, CFLAR, SEPTIN11, EPGN, AIMP1, TBC1D9, C1GALT1C1L, MLPH, PLEKHM3, RETSAT, SCTR, HYCC2, COX7A2L, SHROOM3, MAIP1, ASCC2, PNPLA5, IMMT

Column: 12885_2025_14827_MOESM1_ESM.xls-S2-S2_FUSION
Genes (386): FLACC1, PROSER3, EEF1AKMT2, YJEFN3, NCKAP5, RGS17, PNLDC1, TMEM204, PPP1CB, YPEL3, ZKSCAN3, ARL17A, FLOT1, BMPR1B, LRRC46, GCAT, DALRD3, BLTP3A, MEI1, ARHGAP12, CEACAM4, NOXA1, SEPTIN12, LY6G5C, COX6B1, SAMD13, NAE1, NEK6, STAMBPL1, CENPS, KIFC1, PLTP, BRD3OS, MED24, TAF1B, RBM6, CHRNE, NMRAL1, GATC, ROGDI, TCF19, P4HTM, SACK1C, UBAP2, MICB, MMP24OS, MAPT, GOPC, GJB5, VAMP3, ZC3H8, NELFB, RHOD, CFAP157, SNRPC, CFAP68, SLC25A44, NUCKS1, COX4I2, PYGB, VPS9D1, NQO2, RFT1, PRMT7, DNASE2B, NCKIPSD, WASHC3, CTSB, ACP3, RUVBL1, OCIAD1, LIME1, RAD51AP2, CORO7, WFIKKN1, MAP1LC3A, RIF1, TXN, ASIC1, FHOD1, FBXO22, SMYD4, TOMM6, CHMP7, OSBPL7, RGPD8, CHMP4C, SIPA1L3, CPNE7, KIF1A, WFDC10B, SEC11C, RP9, ZDHHC7, TM6SF2, COX16, ASNS, KCTD10, LCMT2, AKIP1, PPA2, ZNF768, PM20D1, CENPH, RPS2, PPP2R1B, SGK1, KIFC2, TUT4, NPIPA5, GUCY2D, SLC35E2B, RAD9A, RBL2, FAM86B2, QRICH1, FBXL20, CALHM6, HLA-DQA2, ANXA11, TOMM7, C9orf78, POU5F1, SF3B2, ZFP57, ACVR2A, NCOA4, CHAC1, DDR1, WASHC2C, IL11RA, MLXIPL, MTERF4, SCGB2A1, ALOX5, ATRIP, GDF9, MDM4, ARNT, WASF1, GEMIN4, NFATC3, GKAP1, MIF, HEATR3, KLHDC8B, VPS53, HLA-C, AK9, ZBTB32, NUP85, CTSS, TARS2, BRD3, GTF2IRD2, CYP21A2, FDXACB1, ATPAF2, DOCK8, XKR6, ARFGAP3, BZW1, DMRTA1, FRRS1L, UBE2Q2, FOLH1, SESN1, PLEKHH2, ADAMTSL4, NICN1, ZNF322, TELO2, ITIH4, GPC1, PPP1R13B, WDR11, ZNF273, FKBPL, C19orf33, PPP1R14A, TRAK2, DNTTIP1, NXT1, ZNF260, PPM1M, C4B, METTL4, KCTD13, IHO1, TRMT61B, SETD9, PPP1R18, ZSCAN23, SYNJ2BP, DHX36, RPL36AL, ASB8, PDLIM4, SYNRG, EEPD1, SCRN3, MBNL1, SRMS, MMP25, MRPS21, TPCN2, PDHB, MAP3K11, HDDC3, NPIPB12, PLD3, SCUBE2, AMT, CPNE4, HAUS4, POLI, WFDC3, NAXE, MMP7, GGCX, RPL10A, ID1, GRIN2C, MSMB, PSORS1C1, SLK, CLCNKA, CTC1, GSTO2, C14orf39, C4A, RNF5, TOR1A, ZG16B, MARVELD1, DRAM2, EIF2B2, WDR19, C6, LEKR1, ZNF607, RICTOR, PACSIN3, RPS18, TGS1, ARHGAP1, CBR3, TRPC4AP, PRR12, GEN1, RCCD1, QRICH2, TGM2, MLPH, ELOVL2, C1QL4, RPS6KL1, CEP192, ARIH2, MYCL, CCDC125, AS3MT, IRF3, BTN3A2, HMOX2, CAPN9, USP20, FAM216A, TDRKH, TMEM266, CPNE3, FAM47E, FTCD, NAT8, INO80E, PLA2G2A, TLCD3A, TTLL1, TREX1, RPA2, GPX1, FHL3, DIS3L, MAD1L1, XRCC3, ATM, SLC22A2, PRSS16, RAB29, BOK, TEKT3, ATP11B, STRADB, CHRNB1, STPG3, SLC68A1, NUDT17, BORCS7, HAAO, MMP23B, DNAAF4, PRDM5, CCDC60, AGPAT3, WHR1, TBX6, FAAH, CIMIP2A, CNTRL, STXBP6, CYP4F8, PLAC9, THEM4, PDE11A, BTBD2, IMMT, DDTL, EIF5A, ENTPD6, RFX8, VAMP2, GMPPB, ABHD12, CASP10, CST2, RADIL, DDX52, PLA2G6, CLIP3, SIDT1, RNF123, RPL12, SPIRE2, CDCA7L, PTRH1, NMUR1, IRX4, CHMP2B, BAK1, GDI2, CFAP44, SLC20A1, NPIPA1, SPINK9, ATP8A1, SEC61A2, ATP1B2, TBKBP1, LDAH, ULK3, RPS11, WDPCP, KCNAB3, PCDHB8, TTC9, HEPHL1, C6orf163, MEAF6, S100A5, DRC3, PRELID1, CCHCR1, TBX1, CYP11A1, GARNL3, RBM23, CAMK1D, ACO2, HLA-DRB5, WTAP, ATF6B, USP36, HIRIP3, MRPL9, CFHR3, ANKRD44, TRIOBP, DPP3, L3MBTL3, NDRG3, NINL, IQCB1, HP1BP3, HLA-F, NRG4, RAD9B

Column: 12885_2025_14827_MOESM1_ESM.xls-S2-Unnamed_22
Genes (387): MAPT, CPNE7, NAE1, LDAH, YJEFN3, RNF123, HLA-DRB5, RGPD8, TPCN2, REELD1, NINL, TDRKH, GATC, NMRAL1, BRD3OS, FLACC1, AK9, POU5F1, PPP1R13B, SMYD4, ZFP57, FBXL20, PLAC9, TTLL1, EIF2B2, BZW1, ANXA11, GEMIN4, WHR1, TMEM266, SNRPC, RGS17, ZNF768, WFIKKN1, RBM23, ANKRD44, RPS18, RBL2, MLXIPL, AKIP1, SLK, XKR6, P4HTM, LEKR1, OSBPL7, DNTTIP1, TRIOBP, AMT, CASP10, CTC1, HMOX2, TLCD3A, PTRH1, ACVR2A, RPA2, NUP85, SEC61A2, CNTRL, CHMP7, ALOX5, MMP7, DHX36, ZBTB32, SF3B2, PDHB, EIF5A, CHMP4C, SYNRG, TCF19, FAAH, ZDHHC7, ITIH4, ENTPD6, WDPCP, MSMB, MDM4, ASIC1, SLC25A44, RADIL, ARIH2, CLIP3, DOCK8, NCKAP5, SGK1, CLCNKA, SEPTIN2, CEACAM4, TBX1, INO80E, CCHCR1, NICN1, CST2, AS3MT, TRAK2, WDR19, BTBD2, ABHD12, KLHDC8B, FDXACB1, PLTP, C19orf33, DRAM2, HDDC3, CFAP44, PPP1CB, GRIN2C, MEAF6, CENPH, CBR3, METTL4, FKBPL, NRG4, DRC3, RFT1, DALRD3, UBE2Q2, CPNE3, FTCD, C1QL4, DPP3, PLD3, MAP1LC3A, TGM2, SLC22A2, C6orf163, KCNAB3, ZNF273, ELOVL2, GUCY2D, RCCD1, HLA-C, GKAP1, C4A, QRICH2, MEI1, HEPHL1, WASHC3, ACO2, POLI, RAD51AP2, FAM216A, CFAP68, PRR12, MRPL9, GMPPB, ARL17A, MAP3K11, TOR1A, YPEL3, OCIAD1, CDCA7L, LIME1, PM20D1, SIPA1L3, CYP4F8, IRF3, ZNF322, RAD9B, PNLDC1, DNAAF4, ATM, TRPC4AP, RPS2, EEF1AKMT2, RPS6KL1, ARHGAP12, IHO1, WFDC10B, CHRNB1, STAMBPL1, SEPTIN12, NUCKS1, DIS3L, PPA2, CFHR3, NUDT17, DDTL, GOPC, PRELID1, BRD3, XRCC3, HLA-F, FAM47E, CCDC60, STPG3, PPP2R1B, ATPAF2, KIFC1, COX6B1, RAB29, PRDM5, CPNE4, GPC1, COX4I2, SESN1, MLPH, RFX8, MAD1L1, TXN, STXBP6, NCOA4, PLA2G2A, WTAP, ATP8A1, SCGB2A1, QRICH1, BOK, CORO7, ATP1B2, PPP1R18, PDLIM4, TTC9, USP20, KIF1A, THEM4, CHAC1, C4B, HAUS4, TELO2, RICTOR, CFAP157, CTSB, GCAT, SLC20A1, TAF1B, AGPAT3, DDX52, CENPS, FHL3, SPINK9, TOMM7, NMUR1, ZG16B, ZSCAN23, TOMM6, ASB8, WASHC2C, ARHGAP1, WASF1, ATF6B, SLC68A1, MARVELD1, HP1BP3, IMMT, BMPR1B, ZC3H8, FHOD1, CEP192, RP9, RPL12, CTSS, RBM6, COX16, RHOD, ZNF607, PRMT7, S100A5, ASNS, GTF2IRD2, MMP24OS, VPS9D1, ULK3, TGS1, SCRN3, TBKBP1, FAM86B2, BAK1, PLA2G6, NELFB, DDR1, SRMS, CYP11A1, DMRTA1, TARS2, BLTP3A, IQCB1, NOXA1, LCMT2, MMP25, MTERF4, TRMT61B, PDE11A, ZKSCAN3, SETD9, HIRIP3, CHMP2B, TUT4, L3MBTL3, ADAMTSL4, TMEM204, GDI2, C14orf39, CCDC125, BORCS7, C9orf78, MYCL, PCDHB8, SLC35E2B, LRRC46, TEKT3, ARFGAP3, SYNJ2BP, USP36, SACK1C, NXT1, NPIPA1, TBX6, RUVBL1, KCTD10, GDF9, NDRG3, NPIPA5, CYP21A2, MRPS21, ACP3, NFATC3, SEC11C, GSTO2, SAMD13, CAMK1D, FLOT1, CALHM6, EEPD1, KIFC2, FBXO22, GEN1, NCKIPSD, UBAP2, SIDT1, RIF1, MICB, GJB5, NAXE, NEK6, PACSIN3, GGCX, VAMP3, MED24, ATRIP, PPM1M, GARNL3, VAMP2, ARNT, RNF5, PRSS16, VPS53, LY6G5C, RAD9A, NQO2, HEATR3, ZNF260, ROGDI, TM6SF2, WDR11, PLEKHH2, SCUBE2, PROSER3, PPP1R14A, MBNL1, PYGB, C6, RPL10A, PNMA8C, IRX4, HLA-DQA2, DNASE2B, RPL36AL, FOLH1, KCTD13, FRRS1L, CAPN9, NPIPB12, MIF, SPIRE2, BTN3A2, CHRNE, ATP11B, RPS11, PSORS1C1, GPX1, CIMIP2A, STRADB, WFDC3, TREX1, NAT8, HAAO, IL11RA

Column: 12885_2025_14827_MOESM1_ESM.xls-S6-Unnamed_1; 12885_2025_14827_MOESM1_ESM.xls-S6-Unnamed_2
Genes (94): PPP1R13B, CDH13, NCOA4, PACSIN3, SEPTIN2, NEK6, PTRH1, DHX36, PRSS16, PPP1R7, AKIP1, HMOX2, LIME1, NCKAP5, ACP3, FAAH, FOLH1, POLI, CHMP2B, PPP1R14A, DDX51, MDM4, RUVBL1, CENPS, MMP7, C1QTNF4, NOXA1, CHAC1, GDI2, CCHCR1, GUCY2D, SLK, CASP7, RGS17, L3MBTL3, SYNJ2BP, IRX4, HLA-DOB, ZNF607, MBNL1, WDPCP, DDX52, AGPAT3, FARP2, GGCX, CASP10, HAAO, TTLL1, SLC22A2, SETD9, GEMIN4, GOPC, ARHGEF19, BMPR1B, RIF1, NAE1, MLPH, PNLDC1, TPCN2, BTN3A2, CLCNKA, BNIP1, BLTP3A, FAM47E, RAB29, CFAP44, KRT74, FLACC1, CYB5D1, CHMP7, RPS6KL1, ATPAF2, WTAP, TXN, PLEKHH2, PPA2, NAXE, CHRNB1, KIF1A, ZDHHC7, TBX1, RAD9A, SIDT1, C9orf78, ACAD9, LDAH, EEF1AKMT2, OSBPL7, SACK1C, WASHC3, C1QL4, APOBEC3D, SESN1, RCCD1

Column: 12885_2025_14827_MOESM1_ESM.xls-S7-S7_TSMR
Genes (7): WDPCP, HAAO, POLI, MLPH, GGCX, CASP10, RIF1
